Gene lists read by software from the paper's tables and supplementary files (Rummagene). Names were converted to human gene symbols, whatever the organism studied; row order is not kept.

Genes (1142): A2M, ABCA1, ABCC1, ABL1, ACKR1, ACO1, ACSL4, ACTA2, ACVR1, ACVR2A, ACVRL1, ADAM10, ADAM17, ADCY5, ADCYAP1, ADGRF5, ADIPOQ, ADM, ADRA1A, AGER, AGT, AHCY, AHR, AIM2, AIMP1, AJUBA, AK1, AKAP12, AKNA, AKT1, AKT2, ALCAM, ALDH1A3, ALOX15, ALX1, ANG, ANGPT1, ANGPT2, ANKRD1, ANKRD42, ANTXR1, ANTXR2, ANXA1, AP2A2, APAF1, APBA3, APC, APC2, APOA1, APOA2, APOC1, APOE, APOH, APP, AR, AREG, ARG2, ARHGAP4, ARID1A, ARID5A, ARNT, ARTN, ASCL5, ATAD3A, ATE1, ATF3, ATF7, ATIC, AURKA, AZGP1, BAALC, BACH1, BAD, BAG3, BANP, BCAR1, BCL11A, BCL11B, BCL2, BCL2A1, BCL2L1, BCL3, BCL6, BEX2, BHLHA15, BHLHE40, BHLHE41, BICD2, BIN1, BIRC2, BIRC3, BIRC5, BLACAT1, BMI1, BMP10, BMP2, BMP4, BMPER, BMPR2, BMX, BNIP3L, BPI, BRAF, BRCA1, BRD2, BRD4, BSG, C1GALT1, C1QA, C3, C3AR1, C5, C5AR1, C5AR2, C7, C9, CACYBP, CAMK2D, CAMK4, CAMP, CANX, CARD9, CARM1, CASP1, CASP8, CASR, CAV1, CBFB, CBL, CBR1, CBX7, CCAR2, CCL11, CCL15, CCL2, CCL3, CCL5, CCL7, CCN4, CCN6, CCNL2, CCR2, CCR3, CCR6, CD14, CD2, CD24, CD274, CD28, CD36, CD38, CD40, CD40LG, CD44, CD46, CD5, CD59, CD74, CD79A, CD79B, CD80, CD93, CDC14A, CDC6, CDC73, CDCP1, CDH4, CDH5, CDKN1A, CDKN1B, CDKN2A, CDKN2B, CEACAM1, CEBPA, CEBPB, CEBPD, CEBPE, CEL, CELA1, CELF2, CERK, CFD, CFH, CFI, CFL1, CFTR, CHD1, CHRNA1, CHRNA3, CHUK, CIP2A, CITED2, CKLF, CLASP2, CLCA2, CLDN1, CLDN3, CLDN4, CLEC10A, CLEC1B, CLEC4G, CLEC4M, CLIP1, CLU, CMTM8, CNTF, CNTN1, COL18A1, COL1A1, COL4A1, COL5A1, COMMD1, COMT, COP1, CPA3, CPEB1, CPT1B, CR1, CR2, CREBBP, CRIPTO, CRLF1, CSF1, CSF1R, CSF2, CSF2RB, CSF3, CSF3R, CSNK2A2, CSNK2B, CTBP2, CTCF, CTCFL, CTDSP1, CTLA4, CTNNB1, CTNND1, CTSG, CUL7, CX3CL1, CXCL1, CXCL12, CXCL14, CXCL2, CXCL5, CXCL8, CXCR1, CXCR4, CXXC4, CYB561A3, CYP27B1, CYP2C8, CYP2J2, CYSLTR1, DAB2IP, DAXX, DCN, DDB1, DDIT3, DDR1, DDR2, DEPTOR, DGKE, DICER1, DIRAS3, DKK2, DLC1, DLGAP1, DMD, DMRT1, DNAH8, DNAJA3, DNAJB4, DNMT3A, DNMT3B, DPH5, DPP4, DTNA, DUSP1, DYNLT3, E2F1, EBI3, ECM1, EDN1, EEF1D, EFEMP1, EFNB1, EGF, EGFL7, EGFR, EGR1, EHD1, EHMT1, EIF2AK2, EIF4A3, ELAVL1, ELF4, ELOVL2, ELOVL3, EMD, ENO1, EOMES, EP300, EPAS1, EPHA2, EPHB2, EPHX2, EPO, ERBB2, ERBB3, ERBB4, ERG, ERN2, ERO1A, ERRFI1, ESR1, ESR2, ESRP1, ESRP2, ESRRA, ESRRB, ESRRG, ETS1, ETS2, ETV4, ETV5, EXOC8, EZH2, EZR, F10, F11R, F2, F2R, F3, F7, FA2H, FADD, FANCC, FAS, FASLG, FBLN5, FBXO42, FCER2, FCGR2A, FCGRT, FDCSP, FES, FFAR3, FGB, FGF1, FGF18, FGF2, FGF3, FGF5, FGF6, FGF7, FGFR2, FGFR3, FICD, FLI1, FLOT2, FLT3, FNIP1, FOS, FOSL1, FOXA2, FOXL2, FOXM1, FOXO1, FOXP3, FOXQ1, FPR2, FTO, FUT4, FUT7, FXYD5, FZD7, FZD8, FZD9, GAB2, GADD45A, GADD45B, GALNT3, GALNT4, GALNT6, GAPDH, GAST, GATA1, GATA3, GATA4, GDF11, GDF2, GFI1, GJA1, GLI1, GLI2, GLIPR2, GLRX, GNA14, GNL1, GPBAR1, GPD1, GPI, GPR132, GPR183, GPR4, GPRC5A, GPX1, GPX8, GRHL2, GRIN1, GRK5, GRN, GSK3B, GSN, GSTO1, H1-2, H2AZ1, HAVCR1, HBB, HBEGF, HDAC1, HDAC2, HDAC3, HDAC6, HGF, HGS, HIF1A, HIF1AN, HIF3A, HLA-DRB1, HLX, HMG20A, HMGA1, HMGB1, HMMR, HMOX1, HNF1A, HNF1B, HNF4A, HNF4G, HNRNPA2B1, HNRNPU, HOXA9, HRAS, HSD11B1, HSF1, HSP90AA1, HSPA5, HSPB2, HSPB3, HSPB6, HSPB8, HSPBP1, HSPD1, HTATIP2, HTT, ICAM5, ID2, ID3, ID4, IDH2, IER3, IFI16, IFITM1, IFNA2, IFNAR1, IFNG, IFNL4, IFT57, IGBP1, IGF1, IGF1R, IGFBP1, IGFBP2, IGFBP3, IGHMBP2, IHH, IKBKB, IKBKE, IKBKG, IKZF1, IL10, IL10RA, IL10RB, IL11, IL11RA, IL12A, IL12B, IL13, IL15, IL16, IL17A, IL17B, IL17F, IL17RA, IL17RB, IL18, IL18R1, IL1A, IL1B, IL1R1, IL1R2, IL2, IL20RA, IL21, IL22, IL26, IL2RG, IL3, IL32, IL37, IL4, IL5, IL6, IL6R, IL6ST, IL7R, ILK, INS, INSL5, INSR, IQGAP1, IQGAP2, IQSEC1, IRAK1, IRAK2, IRF1, IRF2, IRF5, IRF9, ITGAV, ITGB1, ITGB3, ITGB6, JAG2, JAK1, JAK2, JAK3, JMY, JUN, JUNB, JUND, JUP, KAT5, KCNK2, KDM1A, KDM4D, KDM6A, KDM7A, KDM8, KHDRBS2, KIF26A, KIT, KITLG, KL, KLF11, KLF2, KLF5, KLF6, KLF8, KLK5, KLK6, KLKB1, KPNA1, KRAS, KRT5, LAMA5, LAMP2, LAPTM4B, LASP1, LAT, LCOR, LDB1, LDHB, LDLR, LECT2, LEF1, LEFTY2, LEP, LEPR, LGALS1, LGALS2, LGALS3, LIF, LILRA2, LIMA1, LIPC, LIPG, LMNA, LMO2, LNX2, LOX, LOXL2, LOXL3, LPA, LPL, LRIG1, LRP1, LRP6, LRRC32, LTBR, LY96, LYN, MAD2L1, MAD2L2, MAML1, MANF, MAP1S, MAP2K3, MAP2K4, MAP2K6, MAP3K11, MAP3K13, MAP3K4, MAP4K1, MAPK14, MAPK3, MAPK8, MAPK9, MAPKAPK3, MAPT, MARCKSL1, MAT1A, MBD2, MBIP, MCAM, MCL1, MDK, MDM2, MECP2, MED16, MEFV, MEIS2, MEOX2, MEST, MET, METAP2, METTL3, MEX3A, MFAP5, MGAT3, MIA, MICU1, MITF, MKI67, MMP12, MMP9, MRAS, MRTFA, MS4A1, MS4A2, MSI2, MSLN, MST1R, MT3, MTA1, MTOR, MTUS1, MUC1, MUC4, MUC5AC, MVP, MYADM, MYB, MYC, MYCT1, MYD88, MYF6, MYL2, MYLK3, MYO1C, N4BP1, NAALADL2, NACC1, NAGLU, NAP1L1, NAPA, NBEAL2, NCF1, NCF2, NCOA3, NCOR1, NCOR2, NDRG1, NDRG2, NDST1, NDST2, NDUFA13, NEIL2, NEU2, NEU3, NEUROG1, NFAT5, NFATC1, NFATC2, NFATC3, NFE2L2, NFKB1, NFKBIA, NFKBIB, NFKBID, NFKBIE, NFYA, NFYB, NGF, NIBAN2, NKX2-3, NKX3-1, NLRP2, NLRP3, NOS2, NOSIP, NOSTRIN, NOTCH1, NOTCH2, NOTCH3, NOX4, NPC1, NPC2, NQO2, NR1D1, NR1H2, NR1H3, NR1H4, NR1I3, NR2F1, NR2F2, NR3C1, NR4A1, NR5A2, NRAS, NRG1, NRG2, NRP1, NRP2, NSD2, NSD3, NTSR2, OCLN, OGA, ONECUT1, OPRM1, OR51E2, OSCAR, OSGIN1, OSM, OSMR, OTUD7B, P2RX4, P2RY1, P2RY4, PAIP2, PAK1, PAK2, PAK4, PALS1, PARP1, PARP9, PAWR, PAX5, PBX1, PBX2, PCBP2, PCDH9, PCSK9, PDCD1, PDCD1LG2, PDCD4, PDE4A, PDE4D, PDGFB, PDGFRB, PDK1, PDLIM1, PDLIM2, PDS5B, PECAM1, PELP1, PF4, PFKFB3, PGK1, PGR, PHB1, PHB2, PIAS4, PIK3CA, PIK3CG, PIK3R1, PIM1, PINK1, PIP5K1A, PIWIL2, PKM, PKNOX2, PLAU, PLAUR, PLCB1, PLCD1, PLCG2, PLG, PLIN3, PLP2, PLTP, PML, PMM2, PNN, PODXL, POLR2A, POMC, PON1, POR, POU2F1, POU5F1, PPARA, PPARD, PPARG, PPARGC1A, PPARGC1B, PPID, PPP1R1B, PPP2R2A, PPP2R5B, PPP2R5C, PPP3CA, PRAME, PRDM1, PRDX1, PRDX2, PRDX4, PRKAA2, PRKAR1A, PRKCA, PRKCD, PRKCE, PRKCI, PRKN, PRL, PRMT1, PRMT2, PRNP, PROC, PROK2, PROKR1, PROM1, PSEN1, PSEN2, PSMC3IP, PSMD10, PSME3, PTBP1, PTBP3, PTEN, PTGDR2, PTGER1, PTGER2, PTGS2, PTHLH, PTP4A1, PTPN6, PTTG1, RAB11FIP1, RAC1, RAC2, RAD51AP1, RALA, RALBP1, RAP1A, RARB, RASSF1, RASSF3, RB1, RBBP7, RBBP9, RBCK1, RBFOX1, RBM5, RBMX, RBP2, RBX1, RCAN1, REL, RELA, RET, RETN, RGCC, RGMB, RGN, RGS10, RGS16, RHO, RHOA, RHOB, RHOJ, RIPK2, RIT1, RND3, RNF34, RNH1, ROCK2, RPL39, RPS29, RPS6KB2, RPSA, RPTOR, RRAS2, RRP1B, RSF1, RTKN, RUBCN, RUNX1, RUNX2, RXRA, RXRB, RYR1, S100A10, S100A4, S100A6, S100A8, S100A9, S1PR2, S1PR3, SAA1, SAR1B, SCARB1, SCIN, SDC2, SELE, SEMA3A, SENP2, SENP6, SENP7, SERPINB2, SERPINB7, SERPINE1, SERPINE2, SERPINF1, SERPINH1, SETD2, SF1, SGMS2, SH2B3, SH3KBP1, SHC1, SHH, SIGMAR1, SIN3A, SIRPA, SIRT1, SLAMF1, SLC12A6, SLC13A1, SLC16A3, SLC1A5, SLC25A13, SLC39A6, SLC52A1, SLC5A8, SLC6A1, SLC9A1, SLIT2, SMAD1, SMAD2, SMAD3, SMAD4, SMAD5, SMARCA2, SMARCA4, SMARCB1, SMOC2, SMPD1, SMPD3, SMPX, SMTNL1, SMYD1, SNAI2, SNAI3, SND1, SNED1, SOCS1, SOCS2, SOCS3, SOD2, SOX18, SOX4, SP1, SP3, SPI1, SPN, SPP1, SPTBN1, SPTBN4, SRC, SREBF1, SRSF3, SSTR2, ST14, ST6GAL1, ST6GALNAC1, STAT1, STAT2, STAT3, STAT4, STAT5A, STAT5B, STIM2, STIP1, STK11, STK17B, STK24, STK40, STRN, SULT2B1, SYCP3, SYK, TAF12, TAL1, TBK1, TBP, TBX3, TBXA2R, TCF7L2, TCIM, TENM1, TERT, TFAP2A, TFE3, TGFA, TGFB1, TGFB3, TGFBI, TGFBR1, TGFBR2, TGFBR3, TGM2, THBS2, THBS4, THOC5, THPO, THRB, TIFA, TIMP3, TIMP4, TIRAP, TKT, TLN1, TLR2, TLR3, TLR4, TLR5, TLR7, TLR9, TMEM79, TNF, TNFAIP3, TNFRSF10A, TNFRSF17, TNFRSF1A, TNFRSF21, TNFRSF25, TNFRSF6B, TNFSF10, TNFSF11, TNFSF12, TNFSF13, TNFSF13B, TNFSF14, TNNI1, TOR1A, TP53, TP53BP2, TP63, TP73, TPD52, TPH1, TRAF2, TRAF3IP2, TRAF3IP3, TRAF5, TRAF6, TRAP1, TRPM8, TSC1, TSC2, TSC22D3, TSLP, TSN, TSPO, TUT1, TWIST1, TXN, TXNIP, TYK2, UBA2, UBE2I, UBE2V1, UBQLN1, UCP2, UGDH, UQCC3, USP13, USP4, UTP18, VASP, VAV1, VAV2, VAV3, VCAN, VDR, VEGFA, VEGFC, VEGFD, VHL, VIPAS39, VLDLR, VNN1, WASF3, WFDC1, WNT1, WNT5A, WT1, WTAP, WWC1, WWTR1, XBP1, XIAP, XPO1, XRCC6, YAP1, YWHAQ, ZBTB33, ZBTB46, ZBTB7A, ZC3H12C, ZDHHC2, ZFHX3, ZFP91, ZFYVE9, ZIC5, ZNF106, ZNF382, ZNF384
Column: mmc3.xlsx-Table_S14-Table_S14_Upstream_regulators_for_P3_P8_P7_P9_MCD_vs_MN_and_N
Caption: Supplementary Tables 12–15

Paper: PMC9263421 (part 2 of 2)
